Paper: PMC8752443
Source: Rummagene, which extracts columns of genes from supplementary tables. Genes are given as human symbols even where the study used another organism, and not in the table's order.

Column: 41559_2021_1586_MOESM3_ESM.xlsx-SuppTable3-Unnamed_1
Caption: radius of a tumour could be estimated using a simple mathematical formula (that is, \documentclass[**1**)  Supplementary Table 1A: Subset of 66 tumours in the TRACERx Renal study, genomic and clinical characteristics. Supplementary Table 1B: Evolutionary subtypes, progression patterns and clinical characteristics. Supplementary Table 2: Spatial features of regional clone diversity. Supplementary Table 3: Spatial features of parallel evolution in gene mutations. Supplementary Table 4: Early-stage (sub-7-cm) tumours, radiomic and genomic characteristics
Genes (21): AHNAK ATM MUC5B OR4C46 NFRKB ARID1A PIEZO2 BAP1 PBRM1 NF1 VHL SYNE1 KDM5C ZNF469 MUC16 MED12 HIVEP1 SETD2 ABCA13 PTEN LRP2
